Paper: PMC5482061
Gene lists read by software from the paper's tables and supplementary files (Rummagene). Names were converted to human gene symbols, whatever the organism studied; row order is not kept.

Column: ncomms15869.nxml--Gene
Caption: from four individual RA patients and one variant in one healthy control (Fig. 2a, **Table 2**)  Effects of the discovered mutations on the structure and function of affected proteins as determined by bioinformatic prediction toolsPADI4PROM1C5CLIP2IRF1SEC14L3SLAMF6BST1CLEC10ACLURP11-766F14.2.1PTPROCNTN2SKP1GRM5CRYBB2MREGCDK12TPTEKIF16BPADI4***)ADCY10SMARCAD1PLRG1SCAF4STARD5CLSPNC16orf89EPRSTOPAZ1MAST1CDYL
Genes (30): CNTN2, EPRS1, CDK12, CRYBB2, CDYL, SCAF4, CLIP2, KIF16B, SMARCAD1, PROM1, TPTE, GRM5, C16orf89, CLU, ADCY10, MAST1, PADI4, PLRG1, PTPRO, BST1, CLSPN, SEC14L3, C5, SLAMF6, MREG, TOPAZ1, STARD5, SKP1, IRF1, CLEC10A

Column: ncomms15869-s2.xlsx-list_of_variants-Gene_Name
Caption: Supplementary Data 1
Genes (119): IL4R, LAG3, ANTXR2, EPRS1, CASP9, NFKB2, CLEC4M, HASPIN, IFIH1, IL10RA, STARD5, LTB4R2, TNFRSF10D, SELPLG, TOPAZ1, IFNB1, IDE, ADCY10, CNTN2, TPTE, NEFH, KIR2DL3, CLEC10A, MREG, PRF1, A2M, GP1BA, ITGA3, LILRA3, CLU, HSPA4, TRAF6, PTPRO, GUSB, MYLK, CDK12, PILRA, ZNF814, PROM1, SMARCAD1, KIR2DL1, DHX36, TICAM1, CRP, SLAMF6, KIR2DL4, CCR5, PLA2R1, CD99L2, ITGA5, ST6GAL1, FCGR2A, SKP1, GYPA, ISG20, CLSPN, PRAMEF17, ACE, HNF4G, C5, GOLGA6L2, CSDC2, CSF2RA, IL17RA, MRC1, DOCK2, NKX2-3, IL9R, NOD2, ADAMTS5, KIR3DL2, GOLGA8A, GRM5, AIMP1, SEC14L3, INSR, CDYL, ANXA6, GOLGA6L10, IFITM3, CR1, PADI4, TSPYL2, DNAH10, NECTIN1, IL3RA, MLLT3, NOS2, IL27, ITGAV, MAST1, TLR1, RHD, KIF16B, SCAF4, ZBTB12, PLRG1, IRF1, ATM, CEACAM5, CRYBB2, PRG4, IL1RAP, BST1, TNFRSF10C, GYPB, MAPK1, C16orf89, HGF, MELTF, LILRA6, LRP1, CLIP2, C4A, HSPD1, CCL22, SECISBP2L, HSPA6, CEACAM1
